Source: Rummagene, which extracts columns of genes from supplementary tables. Genes are given as human symbols even where the study used another organism, and not in the table's order.

Genes (499): ABCD4, ABHD13, ACAD8, ACAT1, ACTR3B, ADAM15, ADAM17, ADD2, ADGRL2, AFG3L2, AGA, AHDC1, AKAP9, AKR7A2, ALDH1A1, ALDH4A1, ALDH6A1, ALDOA, ALG2, AMDHD2, ANGEL1, ANGPTL7, ANXA7, AP1M1, APRT, ARCN1, ARFGAP1, ARFGEF2, ARG2, ARHGAP17, ARHGAP26, ARHGEF7, ARL2, ARL3, ARSK, AS3MT, ASB6, ASCC1, ASRGL1, ATAD1, ATG16L1, ATG2B, ATG9A, ATP13A1, ATP8A2, B3GNT2, B3GNT7, BAG1, BAG5, BAZ1B, BBS7, BEGAIN, BIN2, BSDC1, BSPRY, BZW2, C11orf68, C6orf89, CACHD1, CADM3, CALU, CAMK2G, CAMSAP1, CARM1, CBX3, CCDC112, CDC42BPA, CDH18, CELSR2, CFL1, CHPF, CLGN, CLPP, CNDP2, CNTN3, COL4A3, COMMD8, COPE, COQ10A, COQ9, CPNE3, CPNE4, CRMP1, CSNK2A2, CSRP2, CUL2, CUTC, CYB5R1, CYP27A1, CYP2S1, CYRIA, DAD1, DBN1, DCAF5, DCC, DDHD1, DDX1, DDX24, DDX31, DDX47, DDX49, DDX55, DENND10, DGLUCY, DIAPH1, DIRAS1, DKK3, DLAT, DMGDH, DMXL2, DNAJB5, DNAJC25, DOHH, DPY19L3, DROSHA, EBNA1BP2, ECHS1, EEF2, EIF2S1, EIF3G, EIF5, ELAVL4, ELL, EML6, EPCAM, EPDR1, EPHB2, ERGIC1, ERP44, ETHE1, EXD2, EXOSC2, FAAH, FAM114A1, FAM174A, FARP2, FBH1, FBXO2, FBXO38, FDX1, FGGY, FHL2, FHL5, FITM2, FKBP15, FLOT2, FMNL2, FOXK1, FRYL, FSHB, FSTL4, GALC, GALNT17, GALNT5, GAPVD1, GASK1B, GATAD2A, GATC, GATD3, GEMIN2, GEMIN5, GFM2, GGT5, GLRX, GLUD1, GNAS, GNAZ, GNE, GNPNAT1, GOLGA1, GOLGA2, GOLGA5, GOLM1, GOT1, GOT2, GPATCH4, GPD2, GPHN, GPI, GPR107, GPRIN3, GRIA4, GSTM1, GSTM2, GSTM3, GSTM4, GTF2F1, GYS1, HABP4, HACD3, HACL1, HADHA, HERC5, HEXB, HIBCH, HIF1AN, HK1, HM13, HNRNPA0, HNRNPAB, HPS6, HSPA9, HSPD1, IARS1, ICA1, ICE1, IDH3A, IGFBP5, IGSF21, INTS5, INVS, IPO13, IPO4, IQGAP2, ITGB6, JUN, KCNA4, KCND2, KCTD14, KCTD21, KDF1, KHSRP, KIDINS220, KLHDC2, KNDC1, LIMCH1, LIPT2, LMAN2, LMBRD2, LONP1, LRPAP1, LSM14A, LSR, LTAP1, LYSMD2, LYSMD3, LYZ, LZIC, MACROD1, MAN2A2, MAP1A, MAP3K4, MAPK12, MBLAC2, MCF2L, MCFD2, MCM6, MCOLN3, MCU, MED4, MESD, MGAT1, MGAT5, MGMT, MIA2, MIA3, MLYCD, MRNIP, MSTN, MTA2, MTFMT, MTSS2, MYCBP2, MYDGF, MYO1B, MYO7A, NAA30, NAA35, NAAA, NADSYN1, NANS, NARS1, NARS2, NAXD, NCBP1, NCDN, NCEH1, NCOA1, NCOA2, NCOR1, NDUFAF2, NEK1, NEK9, NENF, NFIC, NLRX1, NMT2, NOL4, NOP16, NOP53, NOS1, NPM1, NPTN, NR2F6, NRCAM, NRXN3, NTS, OCIAD1, OCIAD2, OLFM1, OLFM3, OMA1, OSBPL6, OSGEP, PAFAH2, PALM2AKAP2, PALS1, PARP2, PBLD, PCCA, PCF11, PCK1, PDE12, PDE2A, PDE8B, PDK1, PDXP, PDZD2, PFKL, PGBD5, PGP, PIGT, PIK3AP1, PITHD1, PLA2R1, PLCB4, PLCXD3, PLXNA4, PM20D2, PNKD, POP7, PPIP5K2, PPOX, PPP1R3D, PRKAR2B, PRKCSH, PRKD1, PRKD3, PRKG2, PRRC1, PRUNE2, PRXL2A, PSAT1, PTEN, PTPN1, PTPN9, PTPRZ1, PTS, PURB, PURG, PUS7, PXK, QSOX2, RAB11FIP2, RAB12, RAB22A, RAB3B, RAB8A, RABAC1, RALGAPA1, RANBP1, RARS2, RDH11, RECQL, REXO4, RFC1, RHOG, RMND5A, RNLS, RNMT, ROR1, RPS19, RPS6KA1, RRBP1, RTBDN, RTRAF, RUFY2, SAFB2, SAMD4A, SCAMP2, SCAMP3, SCD, SCG3, SCG5, SCLY, SDAD1, SDHAF3, SDR39U1, SEC16A, SEC23A, SEC24A, SEC61G, SERPINE2, SETD7, SGCD, SGTA, SIRT3, SIRT6, SLC25A1, SLC25A22, SLC25A23, SLC35E1, SLC8A3, SLC9D1, SNAP47, SNX8, SOD1, SPATS2, SPTLC2, SSC5D, SSH3, SSX2IP, ST13, ST14, STARD10, STARD7, STEAP3, STK24, STOML1, STOML2, STX18, SUCLA2, SULF2, SURF4, SYNJ1, SYT5, SYTL1, TASP1, TBL2, TCEA1, TGFBR3, TGOLN2, THAP4, TK2, TKFC, TLN1, TMED10, TMEM126B, TMEM163, TMEM168, TMEM214, TMEM38A, TMEM38B, TMX1, TMX3, TOM1, TOR1AIP2, TOR1B, TPGS1, TPP2, TRAPPC8, TRIM33, TRIP10, TRIP11, TSHB, TTC27, TTC39B, TTC7B, TUBGCP2, TUBGCP3, TXNDC15, TXNL1, UBLCP1, UBR1, UBXN6, UFD1, UGCG, UGGT1, URGCP, UROS, USP14, USP35, USP39, USP40, USP53, VAPA, VDAC2, VKORC1L1, VMAC, VRK2, VTI1B, WDR1, WDR17, WDR20, WDR25, WDR55, WDSUB1, WFS1, WHRN, WLS, XPA, XPR1, YIF1B, YTHDF2, ZHX1, ZKSCAN1, ZMYM4, ZNF483, ZNF622
Column: 41422_2022_736_MOESM11_ESM.xlsx-CIS_genes-cis_mRNA_overlap_with_cis_Protein
Caption: 17q24.3 and 22q11.23, among others (see Materials and methods; Fig. 1g; Supplementary information, Table **S2**)  Table S2

Genes (591): ABL1, ACVR1, ACVR1B, ACVR2A, AFDN, AFF1, AFF4, AGAP2, AGR2, AIM2, AJUBA, AKAP13, AKIP1, AKT1, AKT2, ALB, ALK, AMER1, APC, APOB, AR, ARAF, ARHGAP20, ARHGAP26, ARHGAP35, ARHGEF12, ARHGEF5, ARID1A, ARID1B, ARID2, ARID3B, ARID5B, ASPSCR1, ASXL1, ASXL2, ATF7IP, ATM, ATR, ATRX, ATXN3, AURKA, AXIN1, AXIN2, AXL, B2M, BANP, BAP1, BAX, BCAS3, BCAS4, BCL10, BCL2, BCL2L11, BCL3, BCL6, BCOR, BCR, BIN1, BMI1, BRAF, BRCA1, BRCA2, BRCC3, BRD7, BRI3BP, BRMS1, BTG1, BTG2, CACNA1A, CADM1, CADM4, CARD11, CARS1, CASP8, CAVIN3, CBFB, CBL, CCDC6, CCN4, CCND1, CCNL1, CD70, CD79B, CDC73, CDH1, CDK12, CDK2AP1, CDK4, CDKN1A, CDKN1B, CDKN1C, CDKN2A, CDKN2C, CDKN2D, CEBPA, CHD3, CHD4, CHD5, CHD8, CHEK2, CIC, CMC4, CNBD1, CNOT9, COL5A1, CREB3L2, CREB3L3, CREBBP, CREBL2, CRK, CSDE1, CSF1R, CSNK2A3, CTCF, CTNNB1, CTNND1, CUL1, CUL3, CYLD, CYSLTR2, DAB2, DAB2IP, DACH1, DAPK3, DAZAP1, DCUN1D1, DDIT3, DDX3X, DDX6, DEK, DHX9, DIAPH2, DICER1, DIS3L2, DLC1, DLEC1, DMD, DMTF1, DMTN, DNMT1, DNMT3A, DOCK4, DPH1, EEF1A1, EEF2, EFNA1, EGFR, EGR3, EIF1AX, ELAC2, ELF3, ELF4, ELL, ELOC, ENTPD5, EP300, EPAS1, EPB41L3, EPHA2, EPHA3, EPHB2, EPS15, ERBB2, ERBB3, ERBB4, ERCC2, ERG, ERRFI1, ESR1, ETS1, ETS2, ETV1, ETV6, EVI2A, EVI2B, EWSR1, EXT1, EXT2, EZH2, FAM120A, FAT1, FBXW7, FCGR2B, FER, FES, FGF3, FGF5, FGFR1, FGFR2, FGFR3, FGR, FH, FLCN, FLI1, FLNA, FLT3, FOS, FOXA1, FOXA2, FOXL2, FOXO1, FOXO3, FOXO4, FOXQ1, FRAT1, FRK, FSTL3, FUBP1, FUS, FYN, FYRD1, GABRA6, GAS7, GATA2, GATA3, GLI1, GMPS, GNA11, GNA13, GNAQ, GNAS, GPR68, GPS2, GRIN2D, GSDME, GTF2I, H1-2, H1-4, H3-3A, H3-5, HCK, HGF, HIC1, HIF3A, HLA-A, HLA-B, HMGA2, HOPX, HOXA9, HPGD, HRAS, HTATIP2, HUWE1, IDH1, IDH2, IL6ST, IL7R, ING1, ING4, INPPL1, IRF1, IRF2, IRF6, JAK1, JAK2, JAK3, JAZF1, JUN, KANSL1, KAT6A, KCTD11, KDM5C, KDM6A, KDSR, KEAP1, KEL, KIF1A, KIT, KLF4, KLF5, KLK10, KMT2A, KMT2B, KMT2C, KMT2D, KRAS, KRT222, LATS1, LATS2, LCK, LEMD2, LETMD1, LGR6, LHX4, LIMD1, LIN9, LITAF, LMO2, LYL1, LYN, LZTR1, LZTS1, MACF1, MAF, MAFB, MAP2K1, MAP2K4, MAP3K1, MAP3K4, MAP3K8, MAPK1, MAPKAPK5, MAX, MCF2, MCF2L, MCTS1, MDM2, MDM4, MECOM, MED12, MEN1, MERTK, MET, MFHAS1, MGA, MGMT, MLH1, MLLT1, MLLT10, MLLT11, MLLT3, MN1, MPL, MRTFA, MSH2, MSH3, MSH6, MTOR, MTSS1, MTUS1, MUC1, MUC6, MUTYH, MXI1, MYB, MYC, MYCN, MYD88, MYEOV, MYH9, NBL1, NCKIPSD, NCOA1, NCOA3, NCOA4, NCOR1, NDRG2, NET1, NF1, NF2, NFE2L2, NFKB2, NIPBL, NKX2-1, NKX3-1, NOTCH1, NOTCH2, NPM1, NPRL2, NR4A3, NRAS, NSD1, NSD2, NSD3, NTRK1, NUP133, NUP214, NUP93, PAF1, PALB2, PARK7, PATZ1, PAX3, PAX5, PAX7, PBRM1, PBX1, PCBP1, PDCD4, PDGFB, PDGFD, PDGFRA, PDGFRB, PDS5B, PGR, PHB1, PHF6, PHLDA3, PHLPP1, PHLPP2, PICALM, PIK3CA, PIK3CB, PIK3CG, PIK3R1, PIK3R2, PIM1, PIM2, PINX1, PLCB4, PLCG1, PLEKHG2, PLEKHO1, PLK2, PLPP5, PLXNB2, PML, PMS1, PMS2, POLE, POLQ, POLRMT, POU2AF1, PPM1D, PPP2R1A, PPP6C, PRCC, PRDM1, PRKAR1A, PRKCD, PRKCI, PRR5, PSIP1, PTCH1, PTEN, PTMA, PTPDC1, PTPN11, PTPRC, PTPRD, PTTG1, PYCARD, PYHIN1, RAB8A, RAC1, RAD21, RAF1, RAP1A, RARA, RARB, RASA1, RASL10A, RASSF1, RASSF2, RASSF4, RASSF5, RB1, RB1CC1, RBL1, RBL2, RBM10, RBM15, RBMX, RECK, REL, RET, RFC1, RHEB, RHOA, RHOB, RIT1, RNF111, RNF213, RNF43, ROS1, RPL22, RPL5, RPS6KA2, RPS6KA3, RRAS2, RUNX1, RUNX1T1, RXRA, SASH1, SCAF4, SEC31A, SET, SETBP1, SETD2, SF1, SF3B1, SH3GL1, SIN3A, SIRT4, SKP2, SMAD2, SMAD4, SMARCA1, SMARCA4, SMARCB1, SMC1A, SMC3, SMO, SOCS1, SOS1, SOX17, SOX9, SPECC1, SPI1, SPOP, SPTA1, SPTAN1, SRC, SRSF2, SS18, STAG2, STARD13, STIL, STK11, STYK1, SUFU, SUSD2, SUZ12, TAF1, TAF15, TAL1, TAL2, TBC1D3, TBL1XR1, TBX3, TCF12, TCF3, TCF7L2, TCHP, TCL1A, TCP10L, TCTA, TENT5D, TET2, TFE3, TFG, TFPT, TGFBR2, TGIF1, THRAP3, TLR4, TLX1, TMEM127, TMSB4X, TNFAIP3, TNFRSF17, TOP1, TP53, TP53INP1, TP63, TP73, TPM3, TPR, TRAF3, TRAF7, TRIM24, TRIM37, TSC1, TSC2, TSHR, TXNIP, U2AF1, UFL1, UNCX, USP4, USP6, USP9X, VAV1, VHL, VWA5A, WNT1, WNT3, WT1, WWOX, WWTR1, XAF1, XPO1, XRN1, YAP1, YES1, ZBTB16, ZBTB20, ZBTB7B, ZBTB7C, ZC3H12A, ZCCHC12, ZDHHC17, ZFHX3, ZFP36L1, ZFP36L2, ZFYVE19, ZMYM2, ZMYM3, ZNF133, ZNF521, ZNF750
Column: 41422_2022_736_MOESM11_ESM.xlsx-CAGs-Cancer_associated_genes_CAGs
Caption: 17q24.3 and 22q11.23, among others (see Materials and methods; Fig. 1g; Supplementary information, Table **S2**)  Table S2

Genes (5): CCL5, CTLA4, FOS, JUN, STAT6
Column: 41422_2022_736_MOESM8_ESM.pdf-1-Unnamed_11
Caption: central memory CD8+ T cells and CD8+ T cells (Fig. 5a; Supplementary information, Fig. **S8a**)  Fig. S8

Genes (224): ACP5, ADAMDEC1, ADAMTS7, ADAMTSL3, ADAMTSL4, AHSP, ALK, ALOX12, ANGPTL6, ANK1, ARG1, ARHGAP45, ATXN1L, AVP, AZU1, BIN2, BMPR1B, BPI, BRCC3, BTK, C1QTNF5, C1QTNF7, C3AR1, C4BPA, C4BPB, C9orf40, CA1, CA2, CAMP, CCL5, CD177, CD226, CD84, CDA, CEACAM8, CENPK, CFP, CHPT1, CLC, CLCA4, CLEC12A, CLEC1B, COL5A1, COLEC10, COLEC11, CPB1, CPN1, CR1, CRISP3, CTSG, CYBA, DHRS2, DLGAP2, DNER, DOCK2, DOK3, ECM1, ELANE, EPB42, EPX, ERMAP, ETS1, F10, F13A1, F13B, F5, FAP, FBXL7, FCAR, FCER1G, FCN1, FCN2, FGA, FGB, FGG, FGR, FN1, FNDC1, FOLR3, FOXA1, FREM3, GABRA1, GP1BA, GP1BB, GP5, GP6, GP9, GRSF1, GYPA, HACD4, HBB, HBD, HBG1, HBM, HBQ1, HBZ, HK3, HTRA3, ICAM4, IL1RAP, ITGA2B, ITGA8, ITGAL, ITGAM, ITGB3, KCND3, KEL, KIAA0753, KLK11, KRT6B, LAGE3, LRRK1, LTF, LY6G6F, MASP1, MASP2, MGAM, MME, MMP8, MMP9, MMRN1, MPIG6B, MPO, MPZ, MUC13, MXRA5, MYH15, NBEAL2, NCF1, NCF4, NDUFC1, NEXN, NME4, NNMT, OLFM4, P2RX1, P4HA3, PADI4, PANX1, PCDH17, PCF11, PDZRN3, PF4, PF4V1, PGLYRP1, PIEZO1, PIP5K1A, PLBD1, PLEK, PLEK2, PLP1, PPBP, PPP6R1, PRG3, PRKCB, PRTN3, PSTPIP1, PSTPIP2, PTPN7, PVALB, RAC2, RASA3, RASGRP2, RELB, RETN, RGS18, RHAG, RHCE, RNASE2, RNASE3, RNASE4, S100A12, S100A16, S100A8, S100A9, SDR16C5, SDS, SEC14L4, SELP, SERPINB10, SERPINF2, SFRP2, SFRP4, SH2D3C, SHISAL2B, SKAP2, SLC14A1, SLC26A7, SLC2A1, SLC2A3, SLC39A7, SLC47A1, SLC4A1, SLC66A3, SLC7A2, SLCO4C1, SNCAIP, SPTA1, SRCAP, STAT6, SUSD1, SUV39H2, TAPBPL, TBC1D14, TBL3, TBX20, TCN1, TECTA, THBS1, TMEM255A, TMEM40, TMEM63A, TOR4A, TREML1, TRIP13, TRPA1, TSPO, TTYH3, UBASH3B, VCAM1, VNN1, VNN2, XK, ZNF592
Column: 41422_2022_736_MOESM13_ESM.xlsx-DEG_Protein-Unnamed_5
Caption: combined transcriptomics, proteomics, and phosphoproteomics data. This analysis identified seven proteomic (Supplementary information, Fig. **S4**)  Table S4

Genes (808): A2ML1, ABCE1, ABCF1, ABHD6, ABI1, ACTR3B, ACYP1, ADAMTS1, ADI1, ADK, ADSS2, AGAP1, AHCY, AHR, AKAP13, AKAP3, AKAP9, AKR7A3, ALCAM, ALDH1A1, ALDH1A2, ALG1, ALG3, ALG8, ALK, ALOX12B, AMPD2, ANGPT1, ANGPT2, ANKH, ANKZF1, AP3B1, APEX1, APPBP2, APPL2, ARB2A, ARFGEF1, ARFGEF2, ARFIP2, ARHGAP25, ARHGAP44, ARHGEF10, ARL2BP, ARPC1A, ARPC2, ARPC4, ARSA, ASAP1, ASAP2, ASB9, ASCC1, ASPHD1, ASPRV1, ASPSCR1, ATP12A, ATP13A3, ATP6V1B1, ATP8B1, ATXN3, AUTS2, BAG1, BAZ1B, BCAT1, BCL2, BECN1, BIN2, BRAF, BRI3BP, BSDC1, BUD13, BZW2, C12orf57, C8orf33, CAAP1, CACUL1, CALML3, CAMSAP2, CAPN5, CARMIL3, CBR3, CCDC184, CCDC186, CCDC3, CCNT1, CD300A, CD36, CD44, CD55, CDC27, CDC37L1, CDR2L, CDSN, CEACAM16, CELF3, CENPC, CENPE, CFAP20, CHCHD2, CHMP2A, CHMP2B, CHMP4B, CHPF2, CLINT1, CLNS1A, CLSTN3, CMIP, CMSS1, CNGA3, CNOT9, CNP, CNTN1, CNTN2, CNTN4, CNTN6, COBLL1, COG1, COG5, COG6, COPS6, COPZ1, COTL1, CPA4, CPNE6, CREM, CRISPLD2, CSTA, CSTF1, CTNND2, CTPS1, CUL4B, CWF19L1, CYRIA, DAB1, DAP, DARS1, DCAF13, DCAF5, DCD, DDB2, DDX24, DDX3Y, DDX47, DDX52, DFFB, DGKD, DGKH, DHPS, DHX40, DHX8, DIAPH1, DIRAS1, DIS3L2, DNAJB5, DNAJC1, DNAJC10, DNAJC25, DNAJC7, DNAL1, DOCK2, DOHH, DPCD, DPP10, DR1, DSC1, DUS1L, DUS3L, DUSP3, DYRK1A, DZIP1L, ECE1, ECEL1, EDEM3, EEF1A2, EEIG1, EEIG2, EFR3A, EHBP1, EIF3J, EIF4E, ELAC1, ELOC, EMC7, EMG1, ENO3, ENTPD4, ENTR1, EPHA5, EPHB4, EPN2, ERI1, ESR1, ESRP1, EVL, EXT1, FAH, FAM114A1, FAM163A, FAM167A, FAM20C, FAM50A, FAM8A1, FAU, FBXL17, FBXO33, FBXO4, FEN1, FGL2, FHIP2A, FKBP10, FKBP11, FKBP1A, FKBP3, FKBP7, FLG, FLT1, FNDC3B, FNTA, FOXK1, FOXP1, FPGT, FRG1, FUBP3, FUNDC1, FZR1, GAB2, GABRB2, GALNT14, GALNT3, GAN, GAPVD1, GARRE1, GCC1, GCC2, GFOD2, GFUS, GLRX3, GLT8D1, GMPPB, GMPS, GNA13, GNAI1, GNAS, GNE, GNG3, GNG7, GNL3L, GOLGA3, GOLGA4, GOLM2, GOPC, GOSR2, GPCPD1, GPR107, GPR153, GRM5, GRWD1, GSDMA, GSK3B, GTF2E2, GUCY1A1, H1-5, HACD2, HAL, HAT1, HDLBP, HEPACAM2, HGS, HGSNAT, HLA-B, HLA-C, HMBS, HMGB1, HRC, HRNR, HSF1, HTATSF1, ICA1, IGFBP7, IGSF1, IKBIP, IKBKB, IL1RN, IL36G, IMPA1, INHBE, INPP5B, INTS12, INTS2, IPO4, IQCE, IRGQ, ISCA1, IST1, ITGA5, ITM2A, ITM2C, ITPRIP, IVL, JAGN1, JUND, KBTBD11, KCND2, KCNH7, KCNJ3, KCNJ5, KCNJ8, KCNQ1, KCTD16, KCTD20, KDM2A, KHDRBS3, KIAA1217, KIAA1549, KIF13A, KIF26A, KIFBP, KLC4, KLF16, KLHDC2, KLHL42, KLK6, KMT2B, KRR1, KRT10, KRT3, KRT6A, KRT6C, KRT78, KRT80, KRT84, KRT9, LANCL1, LARP4, LCLAT1, LCMT1, LCN2, LGALS3, LHFPL6, LMBRD2, LMCD1, LMTK2, LNPEP, LRRC58, LRRC59, LRRTM4, LSM5, LSM6, LTV1, LUZP1, LYPLA1, LYZ, LZTFL1, MAGT1, MAL2, MAP2K2, MAP3K5, MAPK8, MBIP, MBNL1, MCF2L2, MCTS1, MED20, MED30, METAP2, METTL14, METTL16, MGST2, MIEF2, MIF4GD, MOB2, MOGS, MON2, MORF4L2, MOXD1, MPG, MPZL1, MRGPRF, MRM1, MRRF, MTFR1, MTMR12, MUC5B, MXRA8, MYADM, MYG1, MYL6B, MYLK, MYO1D, MYO5B, NAA50, NAB1, NAB2, NAP1L5, NASP, NAV2, NBEA, NCAPD3, NCBP2, NCCRP1, NCOA2, NCOA7, NDRG1, NEDD4, NEU4, NEUROD4, NEXMIF, NF1, NFKB2, NFXL1, NFYA, NGB, NMD3, NMNAT1, NMT1, NOP16, NOP2, NPHP4, NR4A1, NRCAM, NRN1, NSF, NSUN5, NUDCD1, ORAI2, OSBP2, OTUD6B, OTULIN, P4HTM, PABPC4, PAK2, PARN, PBXIP1, PCDH1, PCK1, PCLO, PCNP, PDE3A, PDE7A, PDE8B, PDXDC1, PDZD2, PEG3, PELO, PEPD, PGGT1B, PGM3, PHAX, PHF5A, PHYHIP, PIK3AP1, PIK3C3, PIK3R2, PIK3R4, PKP1, PLA2G4D, PLBD1, PLCB4, PLCL2, PLCXD3, PLD2, PMM2, POF1B, POGLUT1, POLB, POLD1, POLR1B, POLR1E, POLR2L, POT1, POU1F1, PPAT, PPFIA3, PPIB, PPIL1, PPIP5K2, PPP1R12A, PPP1R14B, PPP1R35, PPP4R2, PPP4R3A, PPP4R4, PPP6R3, PPWD1, PRG2, PRKCSH, PRKG1, PRL, PROP1, PRPF38B, PRTFDC1, PSAT1, PSMB6, PSMG3, PTBP2, PTGR2, PTGS1, PTPN1, PTPN6, PTPRE, PTPRG, PTPRZ1, PURG, PUS3, PUS7, PWWP2A, PXK, PYCR1, PYGL, PYM1, QSOX2, R3HDM2, RAB13, RAB30, RAB38, RABAC1, RABGGTB, RAC1, RAD50, RAP1GAP, RBL2, RBM6, RCAN1, RCN3, RCOR1, RCOR2, RDH11, RECQL, REM2, REXO2, REXO4, RFC2, RFK, RFT1, RFXAP, RGCC, RIC1, RIN1, RNF126, RNF25, ROBO1, ROBO4, RPF2, RPL12, RPL13, RPL13A, RPL14, RPL15, RPL18, RPL18A, RPL21, RPL22, RPL23, RPL23A, RPL24, RPL27, RPL27A, RPL28, RPL30, RPL35A, RPL36, RPL37, RPL37A, RPL38, RPL4, RPL6, RPL7, RPL7A, RPP25L, RPS11, RPS14, RPS15A, RPS18, RPS19, RPS20, RPS21, RPS25, RPS27L, RPS28, RPS3A, RPS4X, RPS4Y1, RPS6, RPS6KA2, RPS8, RPS9, RRBP1, RRP12, RRP9, RTF2, RTRAF, RWDD1, RYBP, S100A14, S100A7, S100A8, SALL2, SARAF, SCAMP4, SCO2, SDF2, SDR39U1, SEC24D, SEC31A, SEC61B, SEC61G, SEMA4C, SEMA5A, SERBP1, SERPINB12, SERPINB13, SERPINB4, SERPINB5, SERPINB7, SERPINB8, SERPINI1, SET, SETMAR, SEZ6L2, SFT2D3, SGSM3, SH2B1, SH2D3A, SHC3, SHPK, SIK2, SIK3, SLBP, SLC12A2, SLC14A2, SLC16A3, SLC16A7, SLC23A2, SLC25A29, SLC27A2, SLC33A2, SLC35B2, SLC35B3, SLC37A4, SLC38A3, SLC39A7, SLC6A15, SLIT3, SLITRK3, SMAP1, SNAP25, SNAPC1, SNRK, SNRPA1, SNRPF, SNX2, SNX8, SOS2, SOWAHC, SPA17, SPATS2, SPCS1, SPIDR, SPINT2, SPRED2, SRI, SRSF6, SSR3, SSR4, STAT2, STAT6, STEEP1, STN1, STRN3, STT3A, STX6, SULT2B1, SUMF2, SURF2, SURF4, SYAP1, SYNGR2, SYNPO2, SYT7, TAF6, TAF7, TALDO1, TANC2, TAPBP, TASP1, TBC1D15, TBC1D17, TBC1D5, TBL2, TBPL1, TCEA1, TCEAL2, TCEAL5, TCERG1, TENT5A, TERF2IP, TES, TFG, TFPI2, TGM1, TGM3, THRB, THSD7A, THTPA, THUMPD3, THY1, TIMCC, TJAP1, TLE4, TM9SF4, TMA16, TMED1, TMED8, TMEM158, TMEM167A, TMEM181, TMEM200A, TMEM205, TMEM59, TMEM62, TMEM87B, TMTC3, TNKS, TOP3A, TOR1A, TP53I11, TP53I3, TP53RK, TRAF3, TRAM1, TRAPPC5, TREX2, TRIM21, TRIM45, TRIP11, TRIP4, TRMT10A, TRMT2A, TRMT6, TRPC4AP, TSLIG3B, TSPYL4, TSR1, TTC39A, TTC39B, TTC39C, TTI1, TUT7, TWF1, TWF2, TXNDC12, TYK2, TYW3, UBE2V2, UBIAD1, UBTD1, UFC1, UPF2, UPF3A, UPF3B, USF1, USP10, USP12, USP19, USP4, UTY, UVRAG, VAMP4, VARS1, VDR, VIT, VMA21, VMAC, VWA7, WASHC4, WDR20, WDR87, WDR89, WRN, XPNPEP3, XPO5, XPO6, XRCC1, XTBD1, YBEY, YBX3, YIPF4, YIPF6, YME1L1, YPEL5, YY1, ZBTB10, ZC3H11A, ZC3H12C, ZC3H7A, ZC3HAV1L, ZDHHC21, ZHX1, ZMAT4, ZMAT5, ZNF185, ZNF24, ZNF316, ZNF358, ZNF574, ZNF622, ZNF787, ZNHIT2, ZNRF2
Column: 41422_2022_736_MOESM13_ESM.xlsx-DEG_Protein-Unnamed_10
Caption: combined transcriptomics, proteomics, and phosphoproteomics data. This analysis identified seven proteomic (Supplementary information, Fig. **S4**)  Table S4

Genes (1102): ABCB1, ABCD2, ABCD4, ABHD15, ABI3BP, ACBD3, ACBD5, ACSL6, ACSS3, ACTR6, ADAM23, ADAMTSL1, ADCK1, ADCY3, ADCYAP1, ADD2, ADH1C, ADSS2, AGA, AGK, AGPAT4, AGPAT5, AHI1, AHSA1, AIDA, AKAP1, AKAP12, AKAP17A, AKAP19, AKAP5, AKAP6, AKR1B10, ALCAM, ALDH18A1, ALDH1A1, ALDH1A2, ALDH1A3, ALDH1L2, ALDH9A1, ALG1, ALG11, ALG2, ALKBH7, ALPK3, ALPL, AMER2, AMOTL1, ANAPC10, ANGEL1, ANGPTL2, ANK2, ANKRD17, ANKRD27, ANKRD34C, ANKS1A, ANO10, ANTXR1, ANXA3, AP1G2, AP1S2, AP4B1, APC, APLP2, APOM, ARAF, ARCN1, ARF4, ARFGAP1, ARFGAP3, ARG2, ARHGAP18, ARHGAP21, ARHGAP26, ARHGAP36, ARHGAP6, ARHGEF16, ARL1, ARL5A, ARLN, ARMCX1, ARMCX2, ARMCX3, ARMCX4, ARSB, ARSK, ASAH1, ASAP2, ASCC1, ASNS, ASPH, ASPN, ASTN1, ATP10D, ATP13A1, ATP2C1, ATP6V0A2, ATP7A, ATP8A2, ATP8B2, AVEN, B2M, B3GNT2, B3GNT9, B4GALT3, B4GALT4, B4GALT6, B4GALT7, BAG1, BAG5, BAK1, BCAT2, BEGAIN, BET1, BET1L, BLZF1, BMPER, BMS1, BOD1L1, BRAP, BRIX1, BRSK1, BTBD1, BTN2A1, BTN3A1, BTN3A2, BTN3A3, C1GALT1C1, C3orf38, C5orf15, C5orf22, C7orf25, C8A, CA4, CA5B, CACNA2D1, CADM2, CADPS, CALCA, CALCOCO1, CALU, CAMLG, CARD11, CARD6, CASP1, CCDC112, CCDC186, CCDC80, CCDC9, CCDC9B, CCN2, CCP110, CCPG1, CD14, CD274, CD320, CD63, CD99, CDC27, CDH1, CDH11, CDH12, CDH18, CDKN2C, CDR2, CELF4, CELF6, CEP170, CEP290, CEP350, CEP41, CERCAM, CERT1, CGGBP1, CGNL1, CGREF1, CHD5, CHD9, CHGB, CHMP6, CHP1, CHPF, CHPF2, CHRD, CHST1, CHST11, CHSY1, CLCN3, CLCN4, CLGN, CLVS1, CNGB3, CNNM1, CNNM3, CNNM4, CNOT8, CNPY2, CNTFR, CNTN1, CNTN2, CNTN4, CNTNAP5, COCH, COG2, COG3, COG5, COG6, COL12A1, COL4A3, COMMD3, COMP, COMT, COMTD1, COPZ1, COQ10A, COQ5, CORO2A, CPE, CPLX2, CPM, CPNE4, CPNE8, CPQ, CPVL, CPZ, CREG1, CRH, CSRP2, CST3, CST6, CTDSPL2, CTIF, CTPS2, CTSF, CTSH, CTSL, CWC15, CYBRD1, CYP2U1, CYP46A1, DACH1, DAPK1, DAPK3, DCAF13, DCTN5, DCUN1D3, DCUN1D4, DDX18, DDX24, DDX27, DDX31, DDX3Y, DDX54, DDX59, DDX60, DDX60L, DERL1, DGKE, DGKH, DGKI, DHPS, DHRS3, DHRS7B, DHRSX, DIAPH1, DIAPH2, DKK1, DKK2, DLK1, DLL3, DNAJB4, DNAJC21, DOCK11, DOCK6, DOHH, DPP6, DPY19L3, DSE, DTNB, DTX3L, DUSP11, DUSP14, DYM, DYNLRB1, EARS2, EBNA1BP2, EDF1, EDIL3, EEF1A2, EFCC1, EFR3A, EIF2AK3, EIF2AK4, EIF2D, ELL, EML1, EML5, EML6, ENDOD1, ENPP2, ENPP4, ENPP5, EP400, EPHA7, EPHX4, EPM2A, ERAP2, ERC2, ERCC1, ERGIC1, ERP29, ERP44, ESRP1, ETHE1, EXOSC4, EXOSC5, EXTL3, FAM114A1, FAM114A2, FAM174A, FAM20A, FAM219A, FAM3C, FAM8A1, FBLN7, FBN1, FBXO22, FEM1A, FER, FGF7, FGFR1OP2, FHIP2B, FHL2, FKBP11, FKBP14, FKBP7, FLVCR1, FMN2, FMO3, FMOD, FNBP1, FOXK1, FRG1, FRK, FRMD5, FRRS1L, FRYL, FSTL1, FSTL4, FUCA1, FUT8, FYCO1, GABRB3, GAK, GALC, GALK2, GALNT1, GALNT10, GALNT16, GALNT17, GALNT2, GALNT5, GALNT7, GALT, GAN, GANC, GAREM1, GASK1B, GATM, GBP2, GCC2, GCNT2, GDE1, GDF15, GDPD5, GFRA3, GK, GLA, GLB1L2, GLG1, GLRX, GLS2, GNB5, GNE, GNG3, GNG4, GNL2, GNL3, GNL3L, GNLY, GNPDA2, GNPNAT1, GOLGA1, GOLGA2, GOLGA4, GOLGA5, GOLIM4, GOLM1, GOLM2, GORAB, GORASP1, GPATCH2L, GPHN, GPR107, GPR158, GPRIN3, GPX3, GPX7, GREM2, GRIA1, GRIA2, GRID1, GTF2A1, GTF2F2, GTPBP4, GYG1, GYS1, GZMA, HABP4, HACL2, HCCS, HDAC3, HDAC5, HEATR3, HEATR5A, HELLS, HEMK1, HERC5, HERC6, HEXA, HEXB, HGFAC, HINT1, HIP1R, HLA-A, HLA-B, HLA-C, HLA-DPB1, HLA-G, HLCS, HM13, HMBOX1, HPF1, HPSE, HSPA12A, HSPA13, HSPA14, HSPB1, HTATSF1, HTRA1, HYCC1, HYPK, ICE1, IDH2, IDS, IER3IP1, IFIH1, IFIT1, IFIT2, IFIT3, IFIT5, IGFBP4, IGFBP7, IGSF1, IKBIP, IL17RC, IL1RAPL1, IMPACT, INA, ING2, INHBE, INVS, IPO4, IRAK3, IRS4, ISCA1, ISG15, ISG20, ITCH, JAK1, JAM2, KBTBD7, KCNA2, KCNB2, KCNH8, KCNIP4, KCNJ3, KCNK1, KCNT2, KHDRBS3, KIAA0319, KIF13B, KLHDC4, KLHL13, KLHL41, KRAS, KRI1, KRR1, KTI12, KYNU, LAMC3, LANCL1, LARGE1, LARP6, LARP7, LEFTY2, LGALS3BP, LIMCH1, LIN7A, LIPE, LMAN1, LMAN2, LMBRD2, LMO7, LPIN2, LPL, LRCH2, LRPAP1, LRRC8A, LRRC8D, LRRTM3, LYSMD3, LZTR1, LZTS1, MACO1, MACROD2, MAGI1, MAGI2, MAK16, MAN1C1, MAN2A2, MAN2B1, MAP1A, MAP2K1, MAP3K4, MAPRE1, MARK1, MAST3, MAU2, MB21D2, MBD4, MCFD2, MDGA2, MDK, ME1, MESD, MEST, METRNL, METTL1, MFAP5, MGAT1, MGLL, MGST2, MGST3, MIA2, MIA3, MICAL3, MIF4GD, MINDY2, MINK1, MINPP1, MISO1, MKRN1, MMAA, MON1B, MPC1, MPDZ, MPP7, MR1, MRAS, MRFAP1, MRPL30, MRPL57, MRPS16, MRTFB, MSTN, MSTO1, MTCL1, MTHFD2, MTHFD2L, MTUS2, MVD, MX1, MYD88, MYDGF, MYH6, MYO10, MYO1B, MYO1E, MYO5A, MYRIP, NAA16, NAA50, NAALAD2, NADK2, NAGLU, NANS, NCAM1, NCAM2, NCEH1, NCK1, NCOA7, NDEL1, NDUFAF2, NDUFC2, NEFH, NEFL, NEFM, NEK1, NEK9, NELFE, NELL2, NEMF, NENF, NFAT5, NFX1, NFXL1, NHERF2, NIBAN1, NKIRAS1, NLGN4X, NOC2L, NOC3L, NOP14, NOP16, NOP2, NOP53, NOS1, NPC1, NPM1, NPNT, NPR2, NRCAM, NRDE2, NRSN1, NRXN3, NSMCE3, NT5DC3, NT5E, NTMT1, NUB1, NUBPL, NUCB1, NUCB2, NUDT15, NUDT6, NUMB, NXPE3, OARD1, OAS1, OAS2, OAS3, OASL, OCIAD2, ODF2, ODR4, OMG, OSBP2, OSBPL3, OSBPL8, OTUD6B, OTULINL, OXNAD1, P4HTM, PALM2AKAP2, PALS1, PAM, PARP10, PATJ, PBXIP1, PCDH8, PCDHA4, PCDHB3, PCDHB4, PCDHGA10, PCDHGA5, PCDHGB3, PCDHGB7, PCDHGC3, PCNA, PCSK1, PCSK6, PCYOX1, PCYOX1L, PDE10A, PDE3B, PDE4D, PDE8A, PDGFD, PDGFRL, PDIA3, PDXDC1, PDXK, PDZD2, PEBP4, PGBD5, PGM3, PHF8, PHLPP2, PHYHIPL, PIGK, PIGM, PIK3C2A, PIK3IP1, PIK3R2, PIR, PLA2G15, PLA2G4A, PLA2G4C, PLA2G7, PLBD2, PLCB1, PLCG1, PLCXD3, PLD1, PLEKHA1, PLEKHA3, PLEKHF2, PLOD3, PLPP1, PLPP5, PLXNA2, PM20D2, PMS2, POFUT1, POGLUT2, POLR2G, POLR2I, PON2, POP1, POP4, POPDC1, POU1F1, PPFIA2, PPIC, PPIP5K2, PPP1R13B, PPP1R3D, PPP2R2B, PPP2R5A, PPP4R2, PPP4R4, PRDX4, PREX2, PRICKLE2, PRKAA2, PRKAR2B, PRKCSH, PRKD1, PRKG2, PRPF39, PRRC1, PRRC2B, PRSS23, PRUNE2, PRXL2C, PSAP, PSAT1, PSMB10, PSMB8, PSMB9, PTGR1, PTGS2, PTPN9, PTPRK, PTPRM, PTPRZ1, PTRH2, PWP1, PYCR1, PYCR2, QDPR, QKI, QSOX1, QSOX2, RAB13, RAB27A, RAB27B, RAB28, RAB33A, RAB33B, RAB3A, RAB3GAP1, RAB43, RAB4B, RABAC1, RALBP1, RANBP17, RANBP9, RAPGEF4, RASA3, RASAL2, RBM19, RBM28, RBM3, RBM34, RBPJ, RBSN, RCN1, RCN2, RCN3, RDH10, RDH12, RDH13, REEP1, REPIN1, RETREG1, RGS7, RGS7BP, RHBDD2, RIGI, RIMBP2, RINT1, RIOX1, RIPK2, RMDN3, RNF121, RNF145, RPF2, RPGRIP1L, RPH3A, RPL7L1, RPP38, RPP40, RPS6KC1, RPUSD2, RRBP1, RRP1B, RRS1, RSPRY1, RTF1, RUSF1, RWDD4, RXYLT1, SACS, SAMD4A, SAMD9, SAMD9L, SAR1A, SAR1B, SBSPON, SCAF11, SCAF8, SCAMP1, SCG3, SCG5, SCGN, SCN3B, SCN5A, SCYL1, SCYL3, SDAD1, SEC13, SEC16A, SEC16B, SEC23A, SEC24A, SEC24B, SEC24D, SEC31A, SEC63, SELENOM, SELENOS, SEMA3A, SEMA6C, SENP1, SEPSECS, SERPINA6, SERPINI1, SETD7, SEZ6, SEZ6L2, SF3B5, SGCB, SGCD, SGCE, SGIP1, SGSM1, SGTB, SH3BP4, SHBG, SHC1, SHFL, SHH, SHMT2, SIL1, SIRT6, SLC16A7, SLC17A5, SLC17A6, SLC1A1, SLC1A2, SLC23A2, SLC27A2, SLC2A10, SLC2A13, SLC30A5, SLC30A7, SLC35A2, SLC38A12, SLC38A2, SLC39A11, SLC39A14, SLC39A7, SLC39A9, SLC49A4, SLC61A1, SLC9B2, SLFN5, SLIT1, SMIM19, SMIM20, SMIM7, SMOC1, SMPD1, SMPDL3A, SNAP47, SNTB2, SNX25, SNX30, SNX9, SORCS2, SORD, SP100, SPAG1, SPAG9, SPARC, SPECC1, SPHK2, SPOCK1, SPRYD3, SPTLC3, SQLE, SQOR, SQSTM1, SRA1, SRGAP3, SRPK2, SRSF8, SSBP1, SSTR2, ST3GAL6, ST8SIA3, STAM2, STAT1, STK3, STOML1, STX2, SUGT1, SULF1, SURF4, SV2A, SYAP1, SYN3, SYNPO, SYT11, SYT2, SYT4, SYT5, TACC2, TAP1, TAP2, TAPT1, TASOR2, TATDN3, TAX1BP1, TBC1D1, TBC1D17, TBC1D20, TBC1D23, TBC1D4, TBC1D7, TBCE, TBL1X, TFB2M, TFPI2, TGFBR1, TGFBR2, THUMPD3, THY1, TIGAR, TIMP3, TIMP4, TJAP1, TLE3, TLR3, TM9SF1, TM9SF2, TM9SF3, TMA16, TMED3, TMED9, TMEM129, TMEM163, TMEM165, TMEM184B, TMEM184C, TMEM263, TMEM266, TMEM33, TMEM38B, TMEM41A, TMEM67, TMEM87A, TMEM87B, TMEM9B, TMF1, TNN, TNPO1, TNR, TNRC6C, TOE1, TOR1AIP1, TOR1B, TOX4, TP53I3, TPP1, TRERF1, TRHR, TRIM14, TRIM26, TRIM4, TRIM45, TRIM46, TRIP4, TRMT11, TRMT1L, TRPC3, TRPM7, TRUB2, TSHB, TSPAN13, TSPYL1, TSPYL2, TSPYL4, TSR1, TTC13, TTC39C, TTN, TUBA1C, TUBA8, TXNDC5, UAP1, UBA7, UBE2Q2, UBN2, UBP1, UBR2, UCHL1, UCK2, UFM1, UFSP2, UGCG, UGDH, UGT3A2, URB2, USO1, USP11, USP39, USP53, UTP14A, UTP18, UTP3, UTRN, UXS1, VAMP4, VCAN, VLDLR, VTI1B, VWA8, VWC2, WBP4, WDFY3, WDR20, WDR25, WDR45, WDR55, WDR74, WIPF2, WIPI1, WIZ, WLS, WWC3, XKR7, XPOT, XPR1, YIF1B, YIPF2, YIPF3, YIPF4, YKT6, ZBTB38, ZC3H12C, ZDHHC5, ZER1, ZNF106, ZNF280C, ZNF446, ZNF622, ZNF668, ZNRD2, ZRANB2, ZSCAN26
Column: 41422_2022_736_MOESM13_ESM.xlsx-DEG_Protein-Unnamed_15
Caption: combined transcriptomics, proteomics, and phosphoproteomics data. This analysis identified seven proteomic (Supplementary information, Fig. **S4**)  Table S4

Paper: PMC9715725 (part 2 of 5)
